Paper: PMC11866715
Gene lists read by software from the paper's tables and supplementary files (Rummagene). Names were converted to human gene symbols, whatever the organism studied; row order is not kept.

Column: 12864_2025_11389_MOESM1_ESM.xlsx-Table_S1-Table_S1_The_primer_sequences_used_in_qPCR_assays
Genes (13): GAPDH, KRT1, KRT10, KRT73, KRTAP11-1, KRTAP15-1, KRTAP3-1, KRTAP7-1, LEF1, MT-ND4, PPP1R3B, PTCH1, VDR
